Source: Rummagene, which extracts columns of genes from supplementary tables. Genes are given as human symbols even where the study used another organism, and not in the table's order.

Genes (165): TIPARP, NEDD9, RHOB, MAB21L1, RELT, OSR2, SGK1, GNB3, JDP2, TIGD1, PER1, NFIL3, DACT1, TGDS, VEGFA, KLF10, DUSP1, SMAD7, DDIT3, ANGPTL4, GADD45A, JUN, HMGA2, CSRNP1, MEX3A, ZNF843, SKP2, CSKMT, PIM1, IFIT2, SLC25A25, SPSB1, ZNF14, ZNF79, EVI2A, GFOD1, NR4A2, CHAC1, NR1D1, PELI1, RGS4, PGBD4, NFKBIA, SH3BGRL2, EID2B, PLEKHM3, DDIT4, HES1, HTR1B, DDTL, NFATC2, MAGI2, TSSK6, BHLHE40, IQCN, DUSP10, EGR1, ETS2, SLC7A5, MKRN3, ZNF10, BTG2, MEX3B, ZBTB21, DUSP8, EGR2, RELB, GDNF, RHPN2, LFNG, MSC, JUNB, ING3, ZNF773, TSC22D3, PLK3, RPL10, EGLN2, CYP1B1, VAMP1, ZMYM5, BRICD5, BCL3, IFIT1, TENT5C, GADD45B, TUBE1, AMER1, TFAP4, RGS2, ZNF684, H2AC6, VMP1, NKX3-1, WNT9A, C11orf71, NR4A1, CD180, PTGS2, HBEGF, ACY1, SLC30A1, FOXC1, ZNF425, ACVR2B, FN1, PCDH1, EDN1, IFIT3, TET1, CEP72, TNFRSF25, BIRC3, IER3, RASD2, ARID5A, AGER, ZNF697, EGR3, ID2, ITPRIP, PDGFA, KLF4, SESN2, PMAIP1, TTC32, WEE1, SLC3A2, KLF6, CTH, ATF3, KLF2, ZBTB20, CEBPB, TNFAIP3, HAS3, ERN1, ZNF789, BMP4, MXD1, ZNF596, PPP1R15A, FAM241A, FOSB, SNAI1, ZFP36L1, IL11, FOS, PUDP, ASNS, DLC1, KCNG1, SERPINE1, BBC3, IFRD1, ZNF441, CEBPG, RRAD, PCK2, CDKN1A, SERTAD1, ZNF324, NOCT, IL12A, FOXS1
Column: mmc3.xlsx-DE_2h_deseq-gene_id
Caption: differentially expressed, with 148 upregulated and only 25 downregulated upon merbarone treatment (Figure 1A; **Data S1**)  Data S1. Analysis of differential gene expression upon etoposide treatment, related to Figures 1, 4, 5, S1, S4, and S5Differential gene expression values for each gen (adjusted p value and fold change) in hTERT-RPE-1 cells upon 30 min (versus DMSO treatment) and 2 h (versus untreated) treatment with 200 μM Merb. List of all differentially expressed (DE), as well as UP and DOWN regulated upon 2 h treatment. List of all genes displaying differential Pol II binding (ChIP-seq) in hTERT-RPE-1 cells treated for 1 h (versus untreated) with 200 μM Merb

Genes (166): NKX3-1, IL11, ERN1, RGS2, NOCT, JUNB, ING3, ASNS, WEE1, ZNF843, KLF2, MEX3B, PMAIP1, TSSK6, CSKMT, HTR1B, BRICD5, IFIT3, SLC7A5, NEDD9, RGS4, SPSB1, KLF6, FOXS1, ZNF773, ZNF441, BBC3, NFKBIA, PRAG1, BHLHE40, SESN2, DDIT4, BTG2, MXD1, SLC25A25, MAGI2, TUBE1, SH3BGRL2, KLF4, VMP1, BIRC3, PLEKHM3, ZNF10, CYP1B1, RELT, ZMYM5, MSC, FOXC1, DUSP10, TNFAIP3, BMP4, DDTL, SERPINE1, GADD45A, SMAD7, HES1, AGER, ZBTB21, ZBTB20, ZFP36L1, CHAC1, IFIT1, CEP72, PELI1, SLC30A1, RRAD, RASD2, FN1, ACVR2B, NFIL3, AMER1, JUN, CEBPG, DUSP1, TNFRSF25, KCNG1, MAB21L1, TGDS, EGR1, ZNF324, JDP2, IER3, TET1, EGLN2, EVI2A, PGBD4, ZNF425, RPL10, ANGPTL4, VAMP1, MKRN3, TFAP4, CDKN1A, PTGS2, PCK2, GADD45B, ID2, FOS, IFIT2, ZNF684, LFNG, NR1D1, PER1, EGR3, VEGFA, H2AC6, HMGA2, PIM1, ZNF79, SGK1, FOSB, TENT5C, DUSP8, TIPARP, PLK3, ZNF697, MEX3A, NFATC2, CEBPB, FAM241A, HAS3, BCL3, DLC1, SNAI1, WNT9A, OSR2, GFOD1, IL12A, RHOB, HBEGF, NR4A2, TTC32, PPP1R15A, SLC3A2, PCDH1, GDNF, GNB3, DACT1, ETS2, C11orf71, ZNF789, NR4A1, TSC22D3, PDGFA, PUDP, DDIT3, ACY1, SERTAD1, RHPN2, CSRNP1, ZNF596, RELB, CD180, SKP2, KLF10, EGR2, TIGD1, ATF3, ITPRIP, IFRD1, IQCN, EDN1, CTH, ZNF14, EID2B, ARID5A
Column: mmc3.xlsx-DE_2h_deseq-gene_name

Genes (140): CDKN1A, TSSK6, FAM241A, HBEGF, LFNG, ZNF425, FOSB, MSC, FN1, ERN1, IL12A, SERTAD1, RHPN2, NKX3-1, JUNB, PIM1, FOXS1, H2AC6, IFRD1, FOXC1, DUSP10, BHLHE40, TTC32, SLC30A1, IQCN, ID2, FOS, ANGPTL4, CSKMT, CEBPG, ZBTB20, ATF3, CSRNP1, ZNF773, ASNS, BTG2, KCNG1, CEBPB, DACT1, TUBE1, PPP1R15A, NR4A2, PGBD4, KLF6, SLC3A2, GADD45B, TENT5C, EDN1, DLC1, WNT9A, KLF4, DDIT4, PCDH1, JDP2, ZNF596, C11orf71, PLK3, SLC7A5, GDNF, PLEKHM3, RRAD, TNFAIP3, MXD1, RGS2, ETS2, ZNF441, VEGFA, SPSB1, CYP1B1, MEX3B, KLF2, DDIT3, SLC25A25, ZNF684, NFATC2, ITPRIP, RELB, PCK2, ING3, PTGS2, HES1, DUSP1, GFOD1, EGR1, NFIL3, ZNF843, SESN2, NFKBIA, ZMYM5, SMAD7, ZNF789, PER1, IL11, NEDD9, NR1D1, EID2B, PELI1, TGDS, ZNF79, NR4A1, BIRC3, EGR3, TSC22D3, SERPINE1, PDGFA, HAS3, JUN, OSR2, VAMP1, VMP1, ZNF697, ZNF10, RELT, ZNF14, RHOB, CHAC1, ZFP36L1, DUSP8, CEP72, RASD2, BCL3, IER3, TIPARP, EGR2, GADD45A, SNAI1, ARID5A, ZBTB21, TIGD1, PMAIP1, BBC3, MAGI2, ZNF324, SH3BGRL2, SGK1, MKRN3, CTH, DDTL, NOCT, KLF10
Column: mmc3.xlsx-UP_genes-gene_id

Genes (141): TENT5C, ITPRIP, TUBE1, ZNF79, FOXS1, KLF10, VAMP1, PRAG1, RASD2, NR4A2, MSC, SESN2, SH3BGRL2, ZNF697, GADD45B, BIRC3, NEDD9, RELB, PCK2, EGR2, JUN, C11orf71, VMP1, H2AC6, EGR1, NFKBIA, ZNF596, CEBPB, ZNF789, KLF4, CEP72, ATF3, DACT1, PMAIP1, ARID5A, FAM241A, SMAD7, BHLHE40, GADD45A, MAGI2, ZNF10, KLF6, CSRNP1, CYP1B1, ZMYM5, SERTAD1, JUNB, BTG2, OSR2, ZNF773, PTGS2, ETS2, RRAD, DDIT4, FN1, HES1, PLK3, EID2B, GDNF, DUSP1, NOCT, IFRD1, RGS2, CDKN1A, IL12A, ZNF324, SLC7A5, CEBPG, EDN1, MKRN3, ZNF441, PELI1, VEGFA, LFNG, TGDS, CHAC1, WNT9A, NFIL3, DDTL, BCL3, FOSB, PGBD4, FOS, JDP2, MXD1, ING3, DLC1, TSSK6, ZNF843, ZFP36L1, PIM1, DUSP10, ZNF684, ASNS, RELT, PDGFA, NFATC2, TSC22D3, SERPINE1, GFOD1, SGK1, HAS3, PCDH1, MEX3B, NKX3-1, ZBTB21, ANGPTL4, KLF2, TNFAIP3, KCNG1, PER1, CSKMT, NR4A1, SPSB1, HBEGF, IQCN, DDIT3, RHOB, FOXC1, IER3, SLC25A25, RHPN2, PLEKHM3, ZNF14, SNAI1, SLC30A1, IL11, ERN1, NR1D1, TIPARP, PPP1R15A, CTH, EGR3, TTC32, TIGD1, ZNF425, ZBTB20, SLC3A2, ID2, BBC3, DUSP8
Column: mmc3.xlsx-UP_genes-gene_name

Genes (25): TET1, GNB3, TNFRSF25, MAB21L1, IFIT2, ACVR2B, IFIT3, MEX3A, WEE1, IFIT1, TFAP4, AGER, PUDP, CD180, EGLN2, BMP4, AMER1, BRICD5, ACY1, EVI2A, RGS4, RPL10, HTR1B, SKP2, HMGA2
Column: mmc3.xlsx-DOWN_genes-gene_id; mmc3.xlsx-DOWN_genes-gene_name

Genes (52): RUNX1, RAP2B, GALNT10, FOS, SNAI1, ABHD4, CDKN1A, FHL2, TXNIP, MDM2, COL4A2, PLK3, ITGA11, NNMT, ZMAT3, AEN, VASN, BTG2, DUSP1, ATF3, BMP4, KLF10, PHLDA3, STRIP2, SPOCK1, PDGFA, PLPP4, SLC30A1, SIK1, CSRNP1, FOSB, HES1, BHLHE41, SGK1, CCNG1, PSAP, GADD45B, MMP2, STAMBPL1, PIM1, EGR1, TPM1, FSTL3, ADSS1, GDF6, BCL3, KLHL35, POLM, RHOB, SKI, SKIL, RPS27L
Column: mmc3.xlsx-Differential_Pol_2_binding-gene_id; mmc3.xlsx-Differential_Pol_2_binding-gene_name

Paper: PMC8052185
